Paper: PMC13672307
Source: Rummagene, which extracts columns of genes from supplementary tables. Genes are given as human symbols even where the study used another organism, and not in the table's order.

Column: 41398_2026_4290_MOESM4_ESM.xlsx-Classical_marker_genes-Unnamed_1
Genes (23): CD24 PTPRC MOG CX3CR1 MBP RGS5 PECAM1 GFAP DOCK8 ACTA2 MYH11 PLP1 FLT1 BGN GJA1 CLDN5 SLC1A2 C1QA PDGFRB SPP1 VWF CAMK4 OLIG1

Column: 41398_2026_4290_MOESM5_ESM.xlsx-Top10_DEGs-Unnamed_6
Genes (53): SDK1 S100A12 PCDH9 HSPB1 PTGDS UBB ENAH IFI6 SORL1 ERBB4 TCF12 LUZP2 SORBS1 IL1RAPL1 DNAJB1 NKAIN2 UTRN SLC39A10 MT-CO3 ITGA4 MT-ATP6 GPC5 CD69 ANXA1 PDE4D DPP10 ZFP36 HSPA6 CCN3 ARHGAP24 MT-ND6 MYH11 PELI1 FCHSD2 LRMDA CTNNA3 PRKG1 ATP1B1 IGFBP6 HSP90AA1 TMX4 PTMA DOCK4 S100A1 NEBL MT-CO1 TPT1 NCKAP5 UBE2E2 PTPRK MT-CYB CLIC4 DCN
